Paper: PMC4612409
Source: Rummagene, which extracts columns of genes from supplementary tables. Genes are given as human symbols even where the study used another organism, and not in the table's order.

Column: 12885_2015_1687_MOESM4_ESM.xls-Munka2-Supplementary_Table_3
Genes (13): BCL2, PRIMA1, PTGS2, SFRP1, CYP27B1, THBS2, CDX1, SULT1A1, ENTPD5, COL1A2, SULF1, TIMP1, PTGDR

Column: 12885_2015_Article_1687.nxml--Gene_symbol
Caption: amplify the bisulfite converted DNA samples without discriminating between methylated and non-methylated sequences (Table **1**)  Genes analysed in the study. Genes with gradually decreasing or increasing expression along the adenoma-carcinoma sequence with predictable CpG islands were selected on the basis of Kendall (tau coefficient) rank correlation analysis (−0.5 ≤ tau coefficient ≤ 0.5)ALDH1A3BCL2CDX1COL1A2CYP27B1ENTPD5FADS1MALPRIMA1PTGDRPTGS2SFRP1SFRP2SOCS3SULF1SULT1A1THBS2TIMP1
Genes (18): ENTPD5, SULF1, SFRP1, PRIMA1, SOCS3, ALDH1A3, MAL, THBS2, PTGS2, SFRP2, FADS1, COL1A2, PTGDR, CDX1, SULT1A1, TIMP1, BCL2, CYP27B1
